Source: Rummagene, which extracts columns of genes from supplementary tables. Genes are given as human symbols even where the study used another organism, and not in the table's order.

Genes (7): IL6, SFRP2, MMP3, CCL2, DLK1, EN1, MMP1
Column: 13075_2019_2058_MOESM3_ESM.docx-1-Gene
Caption: was obtained were included (n = 20). Patient characteristics are detailed in Additional file **3**  Additional file 3: Table S1. Characteristics of knee OA patients. Table S2. Sequence of primers used for RT-PCR studies

Paper: PMC6882235
